Gene lists read by software from the paper's tables and supplementary files (Rummagene). Names were converted to human gene symbols, whatever the organism studied; row order is not kept.

Genes (522): NEUROG3 OTOGL SPAG6 RP2 KCNK10 SOX2 GMPR LAG3 GALNT16 BATF2 ILDR1 GRIP1 RIPOR3 ZSWIM6 PAX6 TMEM106A PDGFRA SLC35G6 VSIG10L RSAD2 HGF SATB1 IFI16 PARP14 FAP CCDC181 KLHL26 NFAT5 CCR1 GAREM1 GPR37 PPM1K NTRK2 MILR1 G0S2 CD38 SP110 NT5C1B NUB1 MOV10 SWT1 IL15RA IL10 ABCC11 APOL4 SERPINE1 STING1 RBM43 FHL3 PPP1R3B PGAP1 GPR135 WDR86 GPR180 IRF8 ARL5B HFE TMEM140 XKR9 OR10AD1 PLAAT2 ARHGAP27 SLC25A28 TMEM187 SAT1 SECISBP2L DYNLT1 PTPN1 LRRIQ4 STAT3 TRIM25 CMPK2 WDR25 ZNF620 AMOTL2 STAMBPL1 HTRA4 PMCH NOD1 EXTL2 NTNG2 DNAH8 PLSCR1 CATSPERG LY6E GJA4 PRR5L CD274 PLEKHG7 ZNF575 MYH7 IL6 BATF3 PGLYRP4 SPACA6 TRIM69 C2orf66 ESPNL CR1L RAB29 MMP25 SPTLC3 XRN1 KCNA2 SAMHD1 UBE2F ARMC3 KCNA3 OAS2 TENT5A GTPBP1 MT1F BCL3 PLVAP CCDC71L P2RX7 RBM7 ARHGEF38 TMPRSS6 MT1E MX1 N4BP1 MNDA SBNO2 TRIM5 CREM IFITM3 PRKAG2 IFI6 ARID4B TLR8 XCR1 CFB SAMD4A CIMAP1B IFI44L GRB14 TAFA2 IRF1 SLFN12L CDKN2B RORB DHX58 INPP1 SOAT2 PARP11 PROS1 STAP1 PSMA2 CALD1 GBP3 XAF1 IL1RAP LTBR SEPTIN4 TAC3 LACTB INAFM1 PHF11 ATF3 CPNE6 HERC5 MT2A CACNA1A SOBP NME9 SLC71A1 WDR64 CNP AHR TRIM22 STARD8 TMUB2 SFT2D2 TYMP ENDOD1 IRF9 MRGPRX2 SLC30A1 PERM1 TSPAN5 XIRP1 GPR84 TLR7 CMTR1 C21orf91 KIRREL2 FGD2 CSF1 UBE2L6 NMI SCN3B ZFP36 BPGM TRIM56 POGLUT3 HDX MAK DTNBP1 CYP2J2 OAS1 PPM1J GBP5 TRIM14 ZBED2 MASTL ECE1 TXNL4B CASP7 UNC93B1 IRS1 IRF2 ZNF697 TREX1 FGL2 ETV7 NACAD GBP7 PLAT LPIN2 IFIT1 DBF4B DSP PNCK GBP2 ETV1 LRRC3 OASL NCEH1 SLC2A12 STIMATE-MUSTN1 ENPP2 ZBP1 IFI44 CREBRF DLEC1 HAPLN3 KALRN TRIM21 NOTCH1 TCEANC2 OAS3 TNFSF10 PRDM1 CHMP5 SPATA1 SLC2A3 LGALS3BP CCL2 IFITM2 L3HYPDH TIMD4 DDX60 RGL1 IFI35 H3C13 CYBC1 FHDC1 PLS1 LGALS9 GPC4 BCL2L14 DDX60L USP25 SOCS3 MSRB1 MX2 USP18 PDGFRL DCBLD1 FBXO39 SAMD9L SAMD9 SEMA6A GCNT1 RERE TAP1 MUC1 SCML4 SRRM3 CXCL11 MT1G CXCR6 IL1RN NKD2 WARS1 IL2RA IGLON5 SLFN12 ISG20 TNK2 CHAD SIGLEC14 MAP3K6 ACP3 PARP9 ISG15 APOL2 EPSTI1 CD69 ID1 C17orf67 FLT1 MPEG1 STAT1 ZNF521 ACKR4 SOCS1 HESX1 B3GNT7 NUDCD1 SLFN11 ACAN RIGI SERPING1 GBP4 C3AR1 STOM SLAMF8 CLEC2B IL27 HELB CXCL9 ZC3HAV1 IFIT2 STAT2 IFITM1 SFRP1 HELZ2 ARID5A ACSBG1 PABIR3 SERPINB1 GCH1 GPM6A SECTM1 SMTNL1 ARHGEF3 HYCC1 KCTD14 TBX21 CXCR5 LAP3 CAMK1G ZBTB42 DTX3L ANXA2R CDKN2D CISH PDZD7 TCAF2 RUFY4 AIM2 UBD BATF ITGA3 HSD11B1 APOL1 SLC38A4 MIER1 VNN1 DUSP5 DHRS9 MEFV ITIH4 ZNF267 EHD4 EXOSC9 GALNT3 SLFN5 EIF2AK2 CHRNB1 KRTCAP3 APOL3 SPSB1 TFEC B4GALT4 PAQR3 TAP2 CCDC9 CACNA1I ADRB2 RNF144B TRANK1 SLC37A3 KCNC4 EMP1 ATP13A1 FBXO6 MCL1 SPATA13 MOB3C HCAR1 IFI27 MLKL CMKLR1 PRICKLE1 KIAA0040 TOGARAM2 ARAP2 PRRT2 DOP1A IRF7 HSPA1A DZIP1L NABP1 SLC26A4 KLF5 TTC39B PGM5 KDM4D PARP12 CSF1R NEXN FZD5 MT1M GSTK1 TIPE2 CXCL10 PLSCR4 CHST12 TRPS1 HERC6 RBCK1 NEUROG2 ZBTB32 GNG10 RTP4 DENND2B STIMATE C1QTNF12 H3C12 SYN2 PHACTR4 RGS1 CASP10 RNF213 THTPA IFIT1B MT1X MIOX GIMAP2 TNFSF13B BCL6 GBP1 TLDC2 LRRC4C IFIT3 TTC38 RBM11 NT5C3A MYD88 PML TRAFD1 NECTIN3 JUNB CD33 TIPIN IL4I1 NDUFA9 C6orf141 TDRD7 YEATS2 IGFBP4 C4B EBF4 DLG2 TBX19 MT1H BIRC3 ZAR1L NFIL3 AQP3 SLC2A14 ITK TNKS2 NEURL3 FXYD6 SHOC1 C2 FIG4 ESR1 PTPRU HSH2D SPHK1 ESRRB HES4 APOL6 GNB4 SAMD5 PARP10 CCR4 SVEP1 SYT15 TNFAIP6 PNPT1 GPHRB ARID5B CSF2RB CSRNP1 IFIT5 AKAP3 ENDOU ATXN7 BLZF1 RNF24 GZMB SIDT1 OR2B6 UBA7 ZNF107 SEMA4B PI4K2B ZCCHC2 CHRNA6 IFIH1 GPR141 ZNFX1 MICA FKBP1B SHFL MAFF
Column: JEM_20220094_TableS1.xls-Control_IFNvsNS_FDR0_05_ann-Lists_of_531_differentially_expressed_genes_DEG_between_IFN-a_and_non-stimulated_samples_FDR_0_05_fold-change_2_in_healthy_control
Caption: discovery rate [FDR] <0.05, fold-change >2 in the healthy controls (Fig. 4 A and **Table S1**)  lists the differentially expressed genes between cytokine stimulated and non-stimulated samples in EBV-B cells from controls and patients  Click here for additional data file

Genes (523): SVEP1 SIDT1 RGS1 HSD11B1 WDR86 MYH7 DBF4B C1QTNF12 SPATA13 MICA SERPINB1 SLC25A28 SMTNL1 SWT1 CACNA1A ADRB2 NEUROG3 OAS2 BIRC3 RP2 PTPN1 SLC37A3 CHRNA6 CSF1R CXCL9 KALRN KDM4D PGAP1 HERC5 SATB1 ZBTB32 AKAP3 IFITM2 PABIR3 NCEH1 P2RX7 TLR8 LRRC4C OASL PLS1 MAFF WDR25 C6orf141 KLHL26 BLZF1 GPR180 GPR135 GZMB HELB ZSWIM6 UBE2L6 DUSP5 ACP3 SERPINE1 ITIH4 GPC4 MT1X DTX3L IFIT2 TRIM25 TOGARAM2 ARID5A HCAR1 STAP1 DSP SAMD4A ILDR1 PHACTR4 NEXN IL6 NECTIN3 NACAD SP110 BATF2 DOP1A CIMAP1B STARD8 SIGLEC5 BCL6 GPHRB SAMD5 PLAT ENDOU GBP5 CYBC1 TAFA2 KCNK10 TNFSF13B NUDCD1 CSRNP1 TENT5A FHL3 AQP3 MUC1 IL15RA IRF8 PARP14 FKBP1B LTBR SLC71A1 MAP3K6 SLC2A12 FGL2 CDKN2B CMPK2 IRF1 SERPING1 RBM7 SIGLEC14 MOB3C CYP2J2 POGLUT3 KCTD14 TAP1 MT1M TAP2 BCL3 STIMATE GMPR XIRP1 CASP10 EXTL2 UBD CD69 ARHGAP27 PROS1 GBP7 KIAA0040 CXCR5 IFI44 IFIT1B ENDOD1 GPR84 LPIN2 IFI44L CD274 IGFBP4 APOL4 RBM43 HERC6 C2 PGM5 HGF PSMA2 CALD1 RUFY4 PRR5L HAPLN3 GJA4 USP25 IL1RN MT1F EPSTI1 ZNF521 CXCL11 DZIP1L XCR1 ZBP1 TRIM14 IL10 MCL1 NEUROG2 GAREM1 ZFP36 PAX6 PARP12 SECISBP2L TRAFD1 SCN3B CMKLR1 ATP13A1 INAFM1 IFITM3 GBP1 APOL2 TAC3 TLR7 GRIP1 SBNO2 FHDC1 TBX19 SLC26A4 IFI6 SLC30A1 ISG15 CR1L GRB14 IFI27 ARHGEF38 ANXA2R HYCC1 TFEC FAP SPACA6 PLSCR4 CREBRF SPHK1 STING1 SLFN12L C21orf91 SOD2 XAF1 PAQR3 GPR141 BPGM PARP9 ETV7 HFE MILR1 ACSBG1 IRF7 GALNT16 SLFN12 NMI SPSB1 MASTL KIRREL2 SOAT2 TBX21 ESR1 IL4I1 PPM1K TRIM5 MPEG1 ITK MAK DTNBP1 ATF3 TTC38 APOL6 INPP1 MT1G TIPIN SOCS3 CACNA1I MIOX SEMA4B LGALS9 XKR9 CCR4 ARID4B H3C12 IFIT5 VNN1 CHRNB1 PLSCR1 ZBTB42 C2orf66 MX1 PARP11 TRANK1 TXNL4B NKD2 ENPP2 MYD88 ZNF697 TMEM187 JUNB KCNA3 FZD5 CASP7 TCAF2 ZNF107 NTNG2 ZBED2 MT1E SRRM3 NOTCH1 PI4K2B ATXN7 LAP3 RSAD2 ISG20 ARID5B FBXO39 RBM11 TRIM69 MX2 OR10AD1 GNB4 PMCH DHX58 NME9 TNFSF10 TCEANC2 OAS1 VSIG10L TRIM22 TTC39B ACAN EBF4 CHAD SPAG6 CXCR6 GTPBP1 CCDC181 RIGI CSF2RB TNKS2 ARHGEF3 EXOSC9 IL27 TIPE2 PLAAT2 HSPA1A STAT3 CD38 CCR1 MMP25 OTOGL ECE1 MOV10 GPM6A RTP4 ZNF267 DLG2 IFI16 C4B SLC2A3 PLEKHG7 MEFV TMUB2 SPATA1 DYNLT1 SOX2 FXYD6 SOBP DDX60 CREM TRPS1 BATF CMTR1 PDGFRA IGLON5 YEATS2 SLC35G6 LGALS3BP GIMAP2 FGD2 LRRIQ4 PML UNC93B1 USP18 SOCS1 BCL2L14 MLKL RORB H3C13 TRIM56 BATF3 IRF9 NFIL3 LACTB DNAH8 PPP1R3B GCNT1 STAT2 IL2RA STOM GSTK1 SECTM1 XRN1 EIF2AK2 ITGA3 IFIT3 PTPRU ARAP2 CSF1 KRTCAP3 B3GNT7 SHOC1 TRIM21 EMP1 TYMP MNDA SAMD9L AMOTL2 RNF144B FBXO6 GNG10 PDZD7 L3HYPDH ZC3HAV1 PARP10 IRF2 FLT1 OR2B6 CCDC71L APOL1 SYN2 CATSPERG TMPRSS6 ZNF620 SEMA6A RNF24 CD33 KCNA2 HELZ2 KCNC4 LY6E TNK2 WDR64 TDRD7 SFRP1 C3AR1 CDKN2D CISH SAMHD1 CLEC2B CPNE6 SFT2D2 CHMP5 RERE MT2A NABP1 OAS3 TREX1 NOD1 RIPOR3 DLEC1 SAT1 IFITM1 TNFAIP6 DDX60L SAMD9 SHFL PRICKLE1 MT1H ETV1 ABCC11 MSRB1 NT5C1B ACKR4 CFB PRRT2 AHR GBP3 TSPAN5 THTPA MIER1 CXCL10 PDGFRL FIG4 TMEM106A NEURL3 SYT15 C17orf67 ARL5B RNF213 ESRRB STIMATE-MUSTN1 STAT1 SLFN11 IL1RAP NUB1 DHRS9 TLDC2 G0S2 NDUFA9 WARS1 IFI35 HES4 RBCK1 STAMBPL1 HSH2D SLC2A14 RAB29 KLF5 SEPTIN4 NT5C3A APOL3 ARMC3 TIMD4 MRGPRX2 HESX1 HTRA4 GALNT3 SPTLC3 SCML4 HDX SLAMF8 PGLYRP4 NFAT5 PRKAG2 PNCK UBE2F ZCCHC2 DENND2B PERM1 IRS1 UBA7 TMEM140 N4BP1 GBP4 PHF11 IFIT1 ZAR1L AIM2 SLFN5 ZNF575 RGL1 EHD4 DCBLD1 ZNFX1 B4GALT4 CHST12 LAG3 PLVAP LRRC3 SLC38A4 PPM1J CNP GPR37 GCH1 NTRK2 PRDM1 CCDC9 ESPNL CCL2 CAMK1G IFIH1 GBP2 PNPT1
Column: JEM_20220094_TableS1.xls-Control_IFNvsNS_FDR0_05_ann-Unnamed_1

Genes (154): IL27 JUNB SEMA4B DTX3L DDIT4 ELL3 APOL6 LAG3 CFTR IL2RA GNG10 MCTP2 VCAN VWA1 CSF1R COL25A1 BNIP5 FURIN ZFP36 SERPINB1 CEBPD ZNF697 AHR CYTH4 GBP7 CCR1 DLGAP3 SLC2A14 FLT1 SGK1 HHLA2 CHST11 EBF4 BCL3 G0S2 ELF3 LRP5 DNAI7 RIPOR3 HAPLN3 DHRS9 PTP4A3 SOX2 AQP3 FRMPD3 STAT3 TRPS1 PCNX1 TYMP ARID5B DEPP1 SCN3B SOCS3 BATF GAS6 CAMK1G FNIP2 SOCS2 SLC38A4 IGF2BP2 KIRREL2 DTNBP1 GBP5 PARP9 CXCR5 BCL2L11 KCNN4 ARID5A BIRC3 UHRF2 POU2F2 P4HA3 IL4I1 PLS1 PROS1 ZBTB42 LRRC4C GJA4 SPSB1 ID1 TSPAN5 SBNO2 PLSCR1 PIM2 KLHL6 ZFYVE28 ZNRF1 H3C12 NMRK1 KCNA3 NEUROG3 GZMH ITK CD180 TMPRSS6 GRAMD1B MAP3K6 PIKFYVE WNT11 LRG1 ZFPM1 KCNC4 IRS1 JUN BCL6 GAB2 PRDM1 METRNL MUC1 SLC2A5 HOXB3 ZNF460 CISH BCL2L14 TNIP3 MYH7 SLC26A4 KDSR ZSWIM6 LRRC32 IFI16 SECTM1 SPATA13 TNFSF10 IL10 HSD11B1 PPP1R3B HGF HOXB4 GPC4 SERINC5 SEMA6A CDKN2B ENDOD1 MMP25 UBALD2 EFNB2 PRR5L SLC2A3 GPR37 PTPN1 ZBED2 CSF2RB SLC27A2 KLF5 SERPINE1 GZMB VDR SMIM10 FOSL2 KCNA2 MYBPC2 PDGFRA CLIP1
Column: JEM_20220094_TableS1.xls-HC_IL21_vs_NS-Lists_of_155_differentially_expressed_genes_DEG_between_IL21_and_non-stimulated_samples_FDR_0_05_fold-change_2_in_healthy_control

Genes (153): JUN H3C12 MCTP2 MMP25 PLS1 PLSCR1 GNG10 LRRC32 ZNRF1 TNFSF10 HOXB4 COL25A1 VWA1 ZFP36 SBNO2 TSPAN5 PRR5L ZNF697 ZBED2 CFTR MUC1 PDGFRA IL27 IL4I1 ELL3 SLC38A4 SOX2 LRG1 SLC26A4 CHST11 HAPLN3 BATF JUNB PARP9 NMRK1 IL10 MYH7 KLF5 BCL3 AHR TNIP3 ZFYVE28 TRPS1 CISH SLC2A3 DDIT4 KCNA3 CAMK1G BNIP5 SPATA13 SLC2A5 NEUROG3 SOCS2 GJA4 HSD11B1 EFNB2 PROS1 TMPRSS6 PPP1R3B ARID5B GAB2 FRMPD3 VDR SPSB1 CYTH4 FNIP2 DLGAP3 FOSL2 IGF2BP2 SGK1 LRP5 BCL6 DNAI7 GPC4 P4HA3 KIRREL2 LRRC4C LAG3 GBP7 KLHL6 KCNC4 SLC27A2 EBF4 METRNL ARID5A FLT1 SECTM1 HHLA2 ZNF460 DTNBP1 PRDM1 CSF2RB HOXB3 IRS1 ENDOD1 PCNX1 DTX3L VCAN BCL2L11 GPR37 MAP3K6 CCR1 GZMB PTPN1 ZBTB42 ZSWIM6 CEBPD BCL2L14 CXCR5 RIPOR3 CSF1R SEMA4B IFI16 STAT3 KCNN4 KCNA2 ZFPM1 BIRC3 SLC2A14 POU2F2 PIM2 DHRS9 UHRF2 SERPINB1 SEMA6A PTP4A3 GBP5 WNT11 SOCS3 KDSR CLIP1 UBALD2 FURIN GAS6 MYBPC2 SMIM10 SCN3B GZMH APOL6 GRAMD1B SERPINE1 CDKN2B ITK TYMP SERINC5 CD180 AQP3 ELF3 IL2RA DEPP1 HGF G0S2 PIKFYVE
Column: JEM_20220094_TableS1.xls-HC_IL21_vs_NS-Unnamed_1

Genes (221): TREX1 L3HYPDH PAQR8 ARRDC3 RGL1 LAP3 PNPT1 DTX3L ADAR APOL1 DNAH1 OAS2 TUSC2 RGS14 PPP2R2A PARP12 NDUFAF8 MX2 CCNL1 OAS3 CHMP5 PGAM5 TRIM5 IFI6 PHF11 APOL6 TLR7 IFIT5 TRIM26 MX1 GBP1 PRPS2 GPX1 FAM76B IFIT1 ZNF174 UFC1 PRPSAP1 HSH2D AZI2 TRAFD1 KRT10 ATG4D C19orf53 TRIM69 IFIT3 ZNF572 ISG20 HERC5 STAT2 UNC93B1 PPM1K CMPK2 CHD4 PSMB9 RNF19A RSAD2 STAT1 NBN ELF1 DDX60 MT1X PGAP1 ID1 RNF213 TAP2 LPIN2 STX17 SLC39A3 GET3 BCL2L14 ATP13A1 PREB PARP14 SPTLC2 PML CNTRL UXT UBE2L6 EIF5 PRKAG2 FBXO6 TNK2 RETREG2 SP140L LGALS9 APOL3 C1orf50 SRP9 ZNF197 CNPPD1 NT5C3A MEPCE CLCC1 GPR180 RPL4 SLC30A1 RIGI PABIR3 HERC6 SP110 CCNT2 PARP10 MT1G IFI44L IFIH1 TRIM56 TDRD7 UBE2S GTPBP2 SECISBP2L NAPA USP18 RPP14 ZC3HAV1 LNPEP TNFSF10 DHX9 C8orf33 MT2A CDK17 DDX60L PARP11 N4BP1 SP100 TMEM115 ZCCHC2 NOL9 IFI44 GRIPAP1 ZNF107 MASTL TRIM22 GTPBP1 SLFN12L CPEB2 CCNB1 EIF2AK2 INPP1 TRIM25 NDC1 SAMD9L LAMTOR1 IL15RA PARP9 FHL3 IRF7 MOV10 LY6E OASL HNRNPH3 HELB HAPSTR1 SAPCD1 CILK1 OAS1 IFITM3 CHSY1 SHFL ISG15 HELZ2 MGAT1 SRF TRMT1L FAM76A ZNF672 TAP1 EPSTI1 RTP4 RPS25 SCAND1 ZNFX1 DNAJA1 ARID4B KIAA0040 SNRNP40 TAF1 CMTR1 RNF31 UQCRFS1 PNO1 PLSCR1 SAMD9 ANKFY1 DHX58 FZR1 IFIT2 IFI35 HNRNPA1 DOP1A SMCHD1 FBXO11 RBCK1 ATP5F1B IRF2 FBXO28 IRF4 MYD88 IFI16 TADA1 RPRD1B RAN CHORDC1 DCLRE1C NMI IRF9 KCTD18 EXOSC9 CD52 MAF1 MXD4 EHD4 XAF1 BST2 TRIM21 XRN1 B3GNT2 PI4K2B RBM43 SERP1 SAMHD1
Column: JEM_20220094_TableS1.xls-P1_IFNvsNS_FDR0_05_ann-Lists_of_63_differentially_expressed_genes_DEG_between_IFN-a_and_non-stimulated_samples_FDR_0_05_fold-change_2_in_P1

Genes (220): TDRD7 SLFN12L PREB CD52 SERP1 PHF11 SAPCD1 TRIM25 LAP3 STAT1 IFI35 CNPPD1 SECISBP2L PARP14 MX1 DHX58 ARID4B CCNL1 N4BP1 SP100 NDUFAF8 OASL MASTL RPRD1B IRF2 ATP5F1B RBCK1 CPEB2 XRN1 ZCCHC2 AZI2 HSH2D SHFL LAMTOR1 TREX1 ZNF672 ZNF572 C8orf33 GBP1 IRF7 APOL3 FHL3 PARP9 UXT ISG15 GPR180 CCNB1 PAQR8 IFIT5 C19orf53 EPSTI1 OAS3 MYD88 TRIM56 GTPBP2 ISG20 PARP10 CMTR1 IFI44 RGL1 CILK1 DDX60L KCTD18 KRT10 EHD4 HELB PNO1 BST2 PGAM5 ZNFX1 ANKFY1 ZNF174 APOL1 IFI44L UBE2L6 RETREG2 FAM76B HERC6 LGALS9 SRP9 TRIM69 TAF1 PGAP1 SAMD9 CCNT2 CLCC1 TAP1 DNAJA1 CHSY1 RPP14 TADA1 DTX3L SPTLC2 ZC3HAV1 PARP11 SNRNP40 IFITM3 RNF19A ADAR TRMT1L MT1G TRIM22 PRPSAP1 CMPK2 FZR1 UQCRFS1 PSMB9 CDK17 IRF4 TRIM26 SP140L SLC30A1 IFIH1 PNPT1 IL15RA RPS25 ATG4D LNPEP NMI IRF9 PLSCR1 MOV10 B3GNT2 RNF31 TRAFD1 STAT2 INPP1 UFC1 FBXO11 ELF1 ZNF197 TRIM21 HNRNPH3 CHMP5 RBM43 HAPSTR1 RTP4 FAM76A PRPS2 PARP12 GTPBP1 NBN MGAT1 IFIT3 GRIPAP1 RIGI XAF1 PI4K2B L3HYPDH TAP2 STX17 USP18 GET3 C1orf50 DNAH1 OAS1 SAMD9L HNRNPA1 PRKAG2 MT2A DCLRE1C IFI6 TLR7 EIF5 SCAND1 IFIT1 CNTRL RGS14 MX2 RAN PABIR3 TMEM115 NDC1 CHORDC1 MAF1 SLC39A3 CHD4 HELZ2 TUSC2 UBE2S TNK2 SMCHD1 BCL2L14 NT5C3A SAMHD1 MEPCE GPX1 ZNF107 MXD4 PPP2R2A FBXO6 SRF RNF213 EXOSC9 PPM1K APOL6 FBXO28 RPL4 ATP13A1 UNC93B1 SP110 NAPA KIAA0040 IFI16 LY6E IFIT2 RSAD2 TRIM5 LPIN2 DOP1A DDX60 EIF2AK2 ARRDC3 OAS2 TNFSF10 MT1X PML HERC5 NOL9 DHX9
Column: JEM_20220094_TableS1.xls-P1_IFNvsNS_FDR0_05_ann-Unnamed_1

Genes (1502): CSNK1G2 NAPA ADIPOR2 ZBP1 ARL2 ZNF48 RPL6 IRF4 SIPA1 PAIP1 KYAT3 ALPK1 MAF1 IL21R DCLRE1C RFK PRRT1 TMEM154 RAB29 PNPT1 GEMIN2 PPIB ZNF668 SP140L PSMB8 ERCC8 KIAA2013 RPUSD1 ABHD6 FHDC1 MAX ENDOD1 PER2 RAD9A HIRA RBM22 PWWP2A OASL STT3B NECAP1 PLEKHB2 ZNF443 TMX1 KCNA2 PTMS DNAAF2 ANXA2R MRPS18C STIMATE ZNF616 EPN1 HDAC5 EDC3 RBM3 CWC15 SLC10A3 KLLN NR4A1 LCMT1 ZNF574 TOR1B MARCHF6 DPAGT1 FGL2 SCAMP1 FBXO6 IFI44L GPR162 CPEB2 CYP2J2 SF1 BCL2L13 USP28 MMUT PSMB10 ADO RAB3A CASP7 ASAH2B CCDC90B PTPN1 BLZF1 RTCA FAM174C SPI1 SPTY2D1 CASP4 CCDC9 FBXO39 SH3BGRL KCTD18 PRR12 GRK6 RPF1 XRCC4 ATXN2L HDX ACO1 ARHGEF6 CACNA1A STX12 ATP6V1B2 CYC1 DYRK2 BBS7 JAK3 MTMR6 RNF41 MFNG DLL1 CBFA2T3 RASSF2 SPATA1 EXOC2 TMEM65 CASP3 ATP6AP1 PHF12 OTUD4 ARRB2 YEATS2 LRRC47 TINF2 MYD88 RBM18 HYAL1 COLGALT1 AXIN1 S1PR1 ISG20 ATG4D CSDE1 NLRC5 CIRSR ZNF224 IL1RN C21orf91 ZNF430 MYH3 PNRC2 FADS1 ASPHD2 TET3 SETDB2 NUP58 EFR3A ADAR PRMT2 JPT2 BATF NASP PPARGC1B FAM135A ADCY6 FIS1 IRF8 INPP1 ZNF841 CEP97 DNPEP BATF2 SMTNL1 G3BP1 MTX3 ZNF75D GTPBP1 UBFD1 IL1RAP CFLAR MVB12A TRIM26 RAB11A PPM1K LRSAM1 TRIM8 YIPF2 STAP1 TRA2B SHFL RNASEH2B INAFM2 PELO B3GNT2 ZBTB43 CHD8 KLHL15 EHD4 BAHD1 PHF23 GTSE1 TCF4 XAF1 HMGN3 NIFK DOCK8 SLC19A2 ZCCHC2 DHX15 GBP7 WDR62 ZNF407 CHMP5 MRFAP1 IL16 ZNF197 HSF1 RTCB GEMIN4 CTDSP1 ZNF692 CILK1 UBE2V2 ABCB6 ADSS2 TRNT1 AKAP8L NIPA2 GPN2 PSME1 IFI27 C6orf62 ATL3 TEX10 SNIP1 DDX6 MED22 FAM76A SLAMF1 GGPS1 CDKN2D MIA3 MEF2D TOR3A ZDHHC21 MID1IP1 PHRF1 DMTF1 LRRC8A FGR TMEM248 COQ10B ZYX ZC3H4 STOM P4HTM GMPR THRAP3 SCML4 MITD1 USP15 SIX5 LRRC8D GIT1 RHOH TNFSF10 ZBTB32 ADPRS USPL1 NRDC NAB1 SEC61A1 ZNF518A SNRNP40 WASHC4 SEMA4B DGAT2 KCNA3 KRTAP5-8 BCL6 CHST10 OTUB1 FAM53C SIK1 ENPP2 CASP10 IMP3 MYL12A VPS29 SESN3 ARL5B TARS2 RDH14 RIGI ID1 ARL6IP6 CHRNA6 SH2D3C CEP162 N4BP1 FHOD1 HK1 ATG9A ECPAS SAMHD1 IL4R MRPS22 TNFAIP8 HAUS3 ADRB2 RNF20 TRMT1L CDKL1 MARS2 ZNF318 SUSD6 COASY DEDD2 MUC1 KRCC1 SLC35F2 SLC29A1 NDUFB4 CCDC117 SCARB2 ADNP AKAP3 EBAG9 NFATC2IP ARLN TIMMDC1 AKAP8 RXRA SREBF1 SOBP STK24 TLK2 DLAT TAP1 NTNG2 RBM7 LDLR FAM111A TDRD7 TCTA ELF1 SLC39A13 ABHD13 BRPF1 HSP90AA1 SP110 TOP1 WBP4 SLC4A1AP UQCC4 GRAP CIMAP1B PPP2R2A IFI16 CYLD DOK1 ZFYVE26 DNAJB4 RASSF7 UBE2H INSR MRPL44 SLC35A5 DDX60 SSH1 ZNF710 PMS2 LPCAT4 ETV6 PSMB9 TAFA2 MNDA TMEM260 XIAP ACTR3 GALNT3 ANKRD13C LGALS3BP CS PRKAG2 TIPARP LRRCC1 PSEN1 TPST2 RCOR3 CXCL11 POFUT3 NEXN ELK4 RNF24 NCEH1 FGD2 SMPD3 RBM43 PAQR8 CCDC82 DDX59 ING4 ZCCHC10 RIPK3 C6orf141 MAP3K3 GPM6B TRIP12 TSC22D2 SYPL1 OPA3 CEP295 GRIPAP1 ALG3 PKN2 ATP5MG PTPN2 CAST UBE2L6 GPR180 CALCOCO2 NUDCD1 PRPS2 PPM1D MICB CLN8 ATG16L1 RPS24 SHISA5 ZNF101 USP18 PPFIBP2 RGL1 TRAF3 ILDR1 ANXA5 CHRNB1 SBNO2 CCDC106 SUMO1 PPA1 THAP11 TIMM50 GADD45B ZNF398 CMTR1 SLC25A25 CD2AP ATXN7 TRAPPC6B APOBEC3G L3MBTL3 KAT2B SPOP PPAN ATP5MK TRANK1 SLC1A5 SAT1 TMEM50A MAGOHB UBAC1 MAGT1 MTM1 TTC17 MTMR12 ZNG1B CDC26 PAWR LRRC14 DROSHA ZUP1 FIG4 TNIP1 IFITM3 HSPA12B IGFBP4 TASL CGAS NEURL3 SDE2 C2CD2L RCC1 GSTK1 BCL2L14 FBXO46 ZNF584 FLVCR1 TAP2 SSR1 STAT2 FRRS1 SNX6 EXTL2 WDR33 THAP6 CD69 RPUSD3 TEF EPSTI1 IKBIP OS9 RERE MAFG OVOL3 IL27RA RBM45 MRGPRX2 SAMD4A HERC6 RBCK1 PRDM1 KHDRBS1 NFKBIE TOR1AIP1 U2SURP WDR82 GFM1 SURF4 IFI44 QPCTL CNN2 PGPEP1 WARS1 OFD1 RTL10 DNAJA2 FAM76B CNST TBCEL PGAM5 USP42 UNK TERF2 TFAP4 PPP2R5D RBM4B PARP4 OAS3 TM2D2 DENND4A RBM11 SLC12A2 ATP5MF JUNB TRAFD1 STAT3 ITGB1BP2 BFAR CLEC2B SUSD3 AGAP2 CPAP POLR3E TRIM38 LAP3 DENND6B PDXK KCTD7 EXOSC9 SNAPC4 TNPO2 ANKIB1 OGFR MRPL1 FHL3 SGMS1 SURF6 FBRS MORC3 EDEM3 CEBPB E2F8 TTC39B HSPA13 C3AR1 TOB2 MADD NXT2 TRIM21 JAK2 MED25 ZNF92 ERCC6L2 IL15RA RNF166 ZC3H7B C5orf22 PANK2 NDUFAF1 TRIP11 DHX35 ZNF646 DPH1 CCNF GCH1 PPP1R3B NDC1 NCOA7 MPZL3 VASP MAT2A SRSF7 INF2 EXOC6 CUL5 ZNFX1 AGFG1 PLAAT4 WDFY1 PATL2 SLC39A3 TLE4 KDM4D UBALD1 IRS1 BTG3 B4GALT4 UBAP1 BRWD3 RMDN1 PDP1 TMEM62 FAM53B RNF144B ANP32E RBMXL1 MYCBP2 KLHL18 DIP2B XPO7 REEP4 MYH7 SLC31A1 HSF2 ATP6V1H ZC2HC1B PTDSS1 DYNLT1 GRIP1 SNX5 HSPA4L MRPS27 RDX GATAD2B SASH3 OARD1 PTPRA UNC93B1 CDCP1 TUBB HNRNPH3 TMED5 PSMA4 ATP5MC3 ICOSLG BPGM PRADC1 NBN KHDC4 AIM2 BAG1 P2RY11 UIMC1 ALDH1A2 ENTPD5 ZMYND8 INPPL1 TMC8 MT2A XRN1 PLEKHG2 IRF1 MFHAS1 CDK5R1 DUSP5 RCOR1 LGALS9 QSER1 SS18L1 CCND2 UBA7 MAST3 ZNF552 FBXO33 CNP UBR2 ABI3BP TLE3 LACTB DAPP1 MOSPD3 TMEM115 CPSF3 CNTRL APOBEC3F SP100 ATXN1L LNPEP TNNI1 DERL1 MMGT1 STX17 ODF2L GLS DTX3L CD164 SYVN1 HCLS1 POLR1E UBN1 ATG3 PTBP3 VPS18 HDAC6 MINDY2 SRP54 FMNL3 CLTC GTF2E2 BLNK TPRA1 ARID4B TET1 RP2 LMNB1 HERC5 BLOC1S3 TBX19 METTL4 MNT BTN1A1 SMO GPSM3 ZNF697 TRAF2 JKAMP C17orf67 TMEM250 EMC2 PSME2 TNFSF13B EIF2AK2 MOB3A LY6E RUFY4 BROX TMEM106A ICE1 ZNF273 P3H1 PHACTR4 RANBP10 ELOVL1 CREBRF RGS14 NANP CIPC SERPING1 ATOSB UBQLN2 NUDCD2 RALB ZBTB18 WDCP CMPK2 STX1A RPRD1B TGFBRAP1 ERMN ARMC8 SEPTIN4 B4GALT5 MFN1 CLSPN GBP4 KRIT1 NF1 RNF145 N4BP2L1 RICTOR CREM SACK1G PI4K2B IFT25 COX6C VPS26B FBXO41 LEAP2 ZNF160 MICA ORAI3 MASTL SETD2 YIPF3 PNPLA2 TRIM5 LAMP2 SPATA13 MPHOSPH8 BAZ1A UBXN2A USP36 MKNK1 PNPLA8 ZSWIM4 NLE1 SLC38A5 NOD1 TSPAN33 PER1 HSH2D SYN2 MAN1A1 TCEANC2 ELF4 SPG11 YTHDF1 RTP4 KPNA3 TENT4A IRF5 RFX1 SIDT1 CCNT2 PRRC2A RPS6KC1 UCK2 CHSY1 RIF1 IRF9 APOL6 TRIB1 GBP1 TMEM140 CRTC2 LIMD1 RIPK1 YME1L1 CDC27 THAP3 COPS7B ZNF346 HNRNPA0 GPBP1 SLCO4A1 AMBRA1 MAK PCGF5 STAT1 TBC1D25 WNT5B FBXW7 CGGBP1 MELK SP140 DBF4B SLFN5 TMEM126B NDUFC1 PHF11 MON1B ST6GALNAC4 PXK CUL4B APOL1 TTC38 KDM6B BAK1 IFIH1 IFIT3 SOX4 SCAMP2 NCAPH ATF3 CDCA3 TECPR2 TBC1D10B TAPBP KDM8 MAP2K7 SLC37A3 GNL1 SLC1A4 TBK1 FBXO10 TCF20 KIF2C SCYL3 MLKL HELZ2 HIF1A NOP2 PSMA2 DGCR6 SNX27 SETX SNAPC2 CUL2 SLC19A1 DNAJC4 WIZ DYNC1H1 RPS6KA1 TCAF2 ALKBH5 CARD8 ARF4 TYMP CCR1 AMFR ANKRD54 TRADD RFX5 DHX58 ZNF620 IP6K2 TUBGCP4 FAM13B MECP2 C1orf74 IFIT5 MX2 C19orf53 TENT2 SEC24A ZNG1C OTOGL TNK2 NMNAT1 APPL1 SPN SLC35A2 CLCN6 CCR4 OMA1 DCAF5 DOK3 ZFYVE16 FBXO7 UBE2O ATP5MC1 PTCH1 SLC7A6OS CYB5R4 NFYB CHPF2 VAC14 HELB UGP2 OPTN RRAGC THTPA PDE4A SAMD9 TLR10 MIEF1 KBTBD2 UTP4 CRTC3 TAB3 PRCC PRKACA RPL7L1 ARHGEF3 DNAJB6 HNRNPH2 PGP GCNT1 INTS12 ZNF19 ENY2 TRIM22 HSPA1L MMS19 TRAM1 PTEN RNF31 DUSP10 ELK1 DNAJB2 RAB43 PGAP1 MRPL32 DGKE TLCD3A RSAD1 SLC30A1 ADPRM PPP1R9B AUP1 SUV39H1 RNASEK MRTFA NFRKB ESYT1 KPNB1 HTATSF1 CSTF3 NEDD1 FPGS FASTKD4 TRIM14 FAM117A VSIG10L CHST12 ABI3 ZNF518B CCDC86 SUZ12 ZNF142 TBC1D10A NAA25 MTFR1L TENT5A RNF213 OAS1 PRMT7 PML MAP3K6 RAB2A ZBTB41 UBL4A SPTLC2 AGAP3 STK38L TLDC2 PARP14 POU2F2 TMEM39B POGZ FBXO22 RBM14 TWNK DMXL1 BIRC2 PABIR3 RNF149 SUB1 EIF2B2 ZZEF1 RBBP6 SLC71A1 MTMR3 ZFP64 RALGDS FANK1 PAQR7 IFIT2 MAP4K2 SYNE3 LIME1 GRID2IP IP6K1 SWT1 TICRR PARP11 ELL2 HMGXB3 RCC2 L3HYPDH FAM177A1 IL10 VAMP2 GMFB BST2 NAMPT TLR7 ACSBG1 ZNF267 C1GALT1C1 RSPRY1 GXYLT1 EDC4 CCP110 DOT1L NKIRAS2 MSTO1 TREX1 SSR3 USP25 PCMTD1 GTF3C3 TRIM56 CSRNP1 RITA1 ASB7 SYNE1 CISH MT1H ZNF619 ZBTB33 C1GALT1 FANCM SYT15 MOB3C TTC9 TUSC2 BIRC3 PAX5 NCDN PMAIP1 GPR135 GTF3C2 ERMARD EXOSC4 PLSCR4 RAB3GAP1 GOLPH3 TANK MVK GTF2F1 SCAPER HSCB TXNL4B ZNF277 PARP9 TIPE1 PIK3C2B NAA40 KIF18B TMPO WDR86 CYREN PLK1 SRGAP2B ZC3H6 MYOF DEGS1 VKORC1L1 TESK1 POLR3H ATP5PO MOB1A E2F2 SH3GLB1 LARP1 RSBN1L PRRT2 APOL3 MT1X HESX1 ZNF766 STX16 PARP10 RNF40 IFT70B N4BP2L2 UBE2M NABP1 NRF1 C10orf95 TSC1 CXXC5 RPAP3 LIMD2 AMPD2 CDK17 ARHGEF39 MTERF4 PARP12 LDB1 CD22 TIGD1 BTAF1 CNOT9 CCSER2 DTNB TMEM87B TSC22D4 CDC42SE2 PRKRIP1 SREBF2 NHP2 HGS IFITM1 ZNF575 ARMC6 STX6 CASP8 WDR64 STAG2 KIAA0753 FAM8A1 C11orf68 TUBA4A JADE1 RESF1 SOCS3 COX5A GPR141 APOL2 ZNF672 SMG7 CRIP3 NEK6 TSLIG3A OSM GBP2 LMAN1 GEN1 PLAAT2 RHOG TMUB2 SH3GL1 LPIN2 LAMTOR1 POLR2E RAI1 WNT16 MANEA LETM1 PPM1J KLF6 CACNB1 DNAJC13 UBR4 PSMD9 TMEM222 ADAM9 MOV10 USP33 MKRN1 ANKRD52 OAS2 UBXN7 DTNBP1 CNDP2 TIPIN KIAA1549L RNASEL ARAP2 MXD4 PLEKHG7 PSMA6 MRPL33 ELOVL5 DRC3 IFIT1B CDCA8 SCARB1 RSAD2 TROAP IL6 USP40 ALDH1B1 PLSCR1 MYBBP1A IVNS1ABP GIN1 ZMIZ1 AFMID DOP1A TNNC1 IFIT1 LRRC3 RHOBTB2 FAM117B FMR1 LINS1 ZNF174 C19orf47 TRIM69 C4orf33 TIMD4 SAYSD1 TIGD5 NRBP1 IDH3A DUSP7 WDR25 EVL ZRSR2 SLFN12L SMCHD1 TSPAN5 PIGS USP9X POLM UBP1 URB2 AKT2 HAPLN3 SPHK1 STAG1 IRF2 HNRNPA2B1 HLA-F TOLLIP KDSR TMEM106B RETREG2 CCDC102B CFAP157 FAM78A STK35 ZBTB7B HNRNPA1 CD47 GSDMD ISG15 MRPL17 RNF19B CAMSAP2 HNRNPF MMAA DNAH8 IFI35 TADA3 WDR77 SDHA SMARCA5 ZC3HAV1 PGGT1B UNKL EVI2A MT1G ABCD1 TMEM187 HGF NFE2L3 MRPL49 GRAMD2B AURKA NUB1 BTN3A3 ZNRF2 CDC5L IRF7 KIF20A CD320 SYK KLHL25 MAFF HSDL2 SPATS2L LAMP3 NUCB1 MIER1 DGLUCY RNF19A MAP3K9 TPP2 POGLUT3 KRR1 HSPA1B FERMT3 SLC25A38 TARDBP NDC80 DENND11 MT1M ADAM17 SOCS1 TRIM25 DNAJA1 GTF2B ZBTB40 PLA2G6 CCDC77 KYAT1 OXR1 TMEM263 FKBP5 NFAT5 WIPF1 SGPP2 POGK TTYH3 PPARD PPIF PTPRO ANGEL1 AMPD3 SCLT1 USP21 TM9SF2 RNF44 KPNA5 TIA1 TRIM44 CCNL1 MCL1 ZBTB42 CLK3 SLC2A12 DRAP1 QKI NMI BBX DNAJC21 YTHDC2 NSD1 LAG3 HIC2 ARHGAP27 AIDA CDC73 CHORDC1 BMAL2 RPS25 GPD2 SCAP MRFAP1L1 GIMAP2 PDGFRL GTF3C4 CD38 KDM4B USP22 KARS1 TNKS2 POLR1C FOXJ2 C4orf46 WSB1 SIGLEC14 RPP14 ATP13A1 SAMD9L ZNF416 CERKL UTP25 ETNK1 SPATA2L ZNF107 PRKD2 MVP TMEM170A NOTCH1 SECISBP2L PELI1 IFI6 INTS11 SMU1 SFT2D2 ACOT13 GTPBP2 CD52 GBP5 CARD16 SLC61A1 ATR AZI2 GTF2A1 NAB2 HYCC1 IRF2BPL PAPSS1 VCPIP1 MOGS AFF1 FEZ2 PARP8 CNNM2 STAU1 BTG1 DCK RAB8B CSNK1G1 POLR3D BRCA2 MX1 ITGA4 CYTIP SLC25A28 SLC38A12 ARID1A ACAA1 FZR1 SCO1 ARID5A LSM3 AKAP1 NUP160 TTLL4 TRA2A CCDC71L GRAMD1A SUDS3 NT5C3A TGDS GAPVD1 ZNF335 DEK LEMD3 AVPR2 CARNMT1 NSUN6 TMEM127 PPAT DDX60L ZNF526 SLC39A10 EEIG1 TGS1 E2F4 TMEM123 KIAA0040 ANKFY1 RNF138 SARAF NDUFA9 TAF5L MAML1 TMEM138 ZMIZ2 WDR91 CERK TMEM214 RARG DIPK1A
Column: JEM_20220094_TableS1.xls-P3_IFNvsNS_FDR0_05_ann-Lists_of_307_differentially_expressed_genes_DEG_between_IFN-a_and_non-stimulated_samples_FDR_0_05_fold-change_2_in_P3

Paper: PMC9472563 (part 1 of 3)
